Paper: PMC11465178 (part 1 of 2)
Gene lists read by software from the paper's tables and supplementary files (Rummagene). Names were converted to human gene symbols, whatever the organism studied; row order is not kept.

Column: main.nxml-Table_1-UR
Genes (13): KIT, EGFR, TLR7, AKR1B1, HRH2, TNF, PDE3B, PARP1, CD274, CCR5, CD80, IL1B, TACR1

Column: main.nxml-Table_2-UR
Genes (65): TACR1, S1PR1, SRC, CSF2RB, ITK, TLR9, IL12B, TNF, ERBB4, RET, TXK, PDGFRB, PTK2, IL12A, PRKAA1, CCR5, CD79B, CD80, TLR7, FGFR3, AGTR1, LYN, PTK2B, IFNAR2, IL2RG, ADRB2, CD19, IL2RB, CD86, TNFSF11, IL23A, AKR1B1, ERBB3, LCK, PARP1, CD274, MAP2K2, NTRK2, SYK, NFKB1, TYK2, CTSL, CSF1R, LTK, BTK, IFNG, CD4, PTGER3, FYN, ITGB1, PDE3B, HRH2, PSMB8, KIT, FGF23, ITGB2, ALOX5, IL6, EGFR, TNFSF13B, IGF1R, AR, MAP2K1, HCK, ALK

Column: main.nxml-Table_3-UR
Genes (50): AKR1B1, PTK2, MAP2K1, HRH2, PARP1, KIT, CD4, CHRM4, THRA, ADRB2, NFKB1, ADORA3, ERBB4, CD19, TYK2, ADRA2B, ITGB1, CD80, RXRG, CD274, KDR, MAP2K2, LCK, CD79B, ITK, IL2RB, TLR9, IL12B, TACR1, ALOX5, IFNG, SRC, IL2RG, RARG, CD86, TLR7, FGFR3, TNF, CTSL, LYN, PDE3B, SYK, BTK, AGTR1, CCR5, IL12A, P2RY12, EGFR, CSF2RB, FGFR4

Column: main.nxml-Table_4-UR
Genes (42): LYN, BTK, SRC, IL12B, IL2RG, MAP2K2, EGFR, SYK, TLR9, CD274, PARP1, ITGB1, CTSL, FGFR3, KIT, CD80, FGFR4, IL2RB, TACR1, ERBB4, TLR7, CSF2RB, CD86, TNF, NFKB1, ALOX5, HRH2, LCK, PDE3B, CD4, TYK2, AKR1B1, CD19, IFNG, CD79B, ADRB2, IL12A, MAP2K1, AGTR1, PTK2, ITK, CCR5

Column: mmc2.xlsx-FisherP0_05-Unnamed_8
Genes (391): RRM2, E2F3, RSPO1, AGT, SPP1, SPAG5, TRPV5, UGT1A1, APOA1, APOC2, SHH, CREB3L1, BTC, NLGN1, WNT9A, IL23A, BUB1, HOXB13, TAP1, HOXA13, CCR5, CAPN1, DHX58, CKS2, IL12A, THRSP, KCNE1, ACE, HSD11B1, RSPO2, TSLP, CCL17, LIF, NAMPT, KPNA2, COP1, TNFSF15, TGM1, LCK, FGF1, FOXO1, LGALS3BP, NOS2, BAK1, LGR5, CD5, CAMP, BCL2A1, WNK4, NXPH3, HOXA10, CRABP2, CENPF, PTCRA, SH2D1A, DLK1, DYRK1A, SLC5A1, IL21R, ESPN, SPTBN1, ACTA2, DBH, HMMR, CALM3, CFL2, ANLN, CDCA8, IL12B, NCOA4, CDR2, CCL3, NUSAP1, RASGRP1, IRF9, BCL2L1, GOPC, GDF7, LEF1, ELF1, CDC6, SOD2, SLC12A3, NPY, NUF2, MYOCD, CXCR3, GLI1, SELE, F7, CDC25B, FGF11, FCGR1A, FOXM1, IFNG, AKAP5, WEE1, CD80, HLA-G, RXRG, TLE1, DLGAP5, BCL2L14, CXCR4, E2F2, ANGPTL4, TNFRSF4, TRIM22, ZDHHC2, UBE2C, CEP55, MYC, THAP1, LMNB1, KIR2DL4, RECK, NMI, LMX1B, CCL13, CHAT, STAT3, DPYSL3, TBX3, CCL21, CRP, GJB6, LYZ, RSAD2, CASP5, ERBB2, FOXI1, PRKCQ, AR, IL12RB1, ZNF175, MCOLN3, NRG3, DNM1, PAPPA2, PTCH2, DYSF, IL18, GSN, PLAG1, MYOM2, FSCN1, GNA15, IFI16, IL10, SOX6, NLGN2, BHLHE40, GCH1, PDGFC, CSF2RA, BMPR1B, SCN2A, EHF, TBX21, PALB2, CNTF, RAD51AP1, PTTG1, CCL27, CXCL6, LRP8, TACC3, ASH2L, HOPX, FN1, NCAM1, IL13, KCNQ4, NOXO1, AHR, CDCA3, KIF2C, NLGN3, ADRA2C, AANAT, C6, PPBP, FOSL1, NTN1, MMP9, STAT2, BRCA2, PLSCR1, S100A9, CD274, DRD4, CDC25A, KIF4A, IDO1, LDLR, PPIB, E2F1, JUNB, MDFI, IGFBP5, MXD1, KCNK3, KMT2C, NR0B1, SPDEF, MMP7, CXCL11, RARB, HK2, IRF7, JAK3, CTLA4, KLK1, CDH3, DNAJC5, FOXP3, IVL, CDKN1A, MUC1, NETO2, THRA, CCL2, TGFA, NR4A3, FBN1, PYCARD, CYP1A1, TMPRSS2, CCL4, CXCL5, KCNMA1, NHERF4, NEK2, TTK, CXCL10, GALR2, PRKCB, IL17F, IL17A, WEE2, ETV4, UHRF1, HMGA2, CXCL9, CD3D, FOS, TIMP3, DIAPH3, BCL2, TG, CENPE, TNFRSF21, NDC80, CSF3, DPPA4, AMPH, ANGPT4, PER1, CCL5, KNL1, TDG, TPO, EDA, GTSE1, KCNH2, TAC1, SLC2A4, CD36, DOK7, PBK, INCENP, RAPGEF3, GDF9, CSF2, NRTN, CCK, FZD5, NLRP1, FFAR2, SPIB, CFB, CD28, ELF3, IRF5, RAD51, CCL22, NKX2-1, MAPRE3, ACACB, NCOA3, IFNA1, FCGR3A, UNC5A, CXCL2, CCL3L1, PTH, MYBL2, RSPO3, VIP, STAT5A, CXCR1, RNF125, ACTC1, GCHFR, NXPH1, HTR1E, TBL1XR1, SAA1, PGR, CYP2E1, CCR7, KEL, STK33, ERCC6L, CXCL12, NCOA1, STAT1, ADAM17, TRPV6, AIRE, MYLK, TLR9, CARD18, ALPL, PLK1, ALDH1A2, AURKA, CAPN2, CREB1, MTTP, CCL8, CCL20, CCNB1, BORA, EDIL3, CFTR, IL1B, DTL, PPARG, GK, TK1, IBSP, VIL1, EGR4, ENO1, GH1, F3, ACP3, CKB, XDH, MKI67, E2F4, MMP3, KIF11, GJB2, FGF14, CDC25C, MYRIP, CD2, EXO1, CXCL3, NR5A1, CXCL8, SLC25A4, KDM6A, BRIP1, LOX, NTF3, ANXA1, RELA, PSMC3IP, TOP2A, CDH2, SLAMF1, MEOX2, CST6, S100A2, ULK3, CACNA1B, NODAL, TNF, IL12RB2, FGF12, PYGL, TRIM25, IL21, IRF1, PDCD1, PNPT1, CCR4, PPARD

Column: mmc3.xlsx-FisherP_0_05-Unnamed_8
Genes (648): FOXM1, PER1, PAPPA2, CCR7, NXPH1, CDC20, IRF9, BUB1, FGF12, PRDX1, ADRB2, KDM6A, PTGER1, DOK7, MYLK, ANAPC4, BMP8B, IRF1, ALPL, SPDEF, LYN, VIL1, MAPK1, RSPO1, ANLN, DISP3, TNFRSF4, KCNH2, CACNA1B, SPTBN1, PMCH, MCL1, PTH, EDA, CXCL6, SOCS6, SEPHS1, IL18BP, RPA1, HSPA4, HTR4, HINFP, UHRF1, IL19, IL7R, DHX9, CKS2, NCOA6, CXCR1, TGFB1I1, PRSS21, SLC2A4, AKR1B1, PPIB, DUSP1, RIGI, CSDE1, RAB11A, ICAM1, GTF2H1, FOXD3, LRP8, MMP12, CTSL, CDK1, CYP2E1, IL1A, MAP2K1, ATP6AP1, GPC3, ZBTB14, CXCL11, DDB2, SEPTIN7, BCL2L2, KIF4A, CRABP2, FOXI1, MYCBP2, PTGIR, MC1R, FSCN1, PAK1, NR4A3, RSAD2, GRM1, TIMP3, NDC80, BCAP31, PTTG1, ACE, RORA, FOXP3, UBE2I, N4BP1, CDK8, PAX3, IL4R, CEP55, DNM1, SPIB, CD14, RHOB, ETV4, PRKX, APOA2, NHERF4, INHBC, ANGPT4, DPPA4, CSF1, ADRA2B, FGFR3, TGS1, PTCH2, CUL1, STAT6, RALBP1, ESRRB, DISP2, HMBOX1, PRKCA, EGFR, IL15, PLK1, PPP1R12A, CCNE1, SVIL, NOLC1, SRC, SH3GLB1, ITGA2B, PALB2, LEP, GPR119, SNN, KNL1, FGF14, RNF216, NR2F1, RRM2, KIT, TRAF3, CABIN1, PELI3, BNIP3L, KDM7A, APOC2, SLAMF1, NCOA2, IL21, RFX1, PRKAA1, CD274, BID, CXCR2, XIAP, UNC5A, E2F7, BAG1, NCOR2, MOAP1, TYK2, HLA-DQA2, MAP3K8, SFTPA1, KCNMA1, NPY1R, HIC1, PSTPIP1, NMUR1, CALM3, PTCRA, PPP2CA, VDR, NPPA, LTBP2, DLK1, S100A2, MKI67, TLR4, CD74, IL22RA1, MEF2D, DMPK, CYB5B, MEOX2, RUNX1, BCL2L11, TRPM7, P2RY6, NXPH3, CD40LG, CLK1, GATA1, PIAS4, MAPK14, CSF2, CCL27, RAD51AP1, CCL17, RB1, TLR2, CALM2, ITGA2, CNTFR, IL2RA, PTPRT, NLGN2, BCL2L14, TNFRSF1A, ZMIZ1, UBE2C, ATM, BRIP1, CXCL10, NOD2, SLC9A1, VIPR2, CDK2, TXN, FOXO1, LMO4, AATF, SLIT2, ZFP36, MMP7, THRA, E2F6, CFTR, IL23A, CXCL13, TRADD, HPN, IKBKG, DPYSL3, IL15RA, CXCL3, ADRB1, TRPV5, PTK2, DHX58, MAPK9, STING1, ACTC1, HK2, TBX21, CX3CL1, PIAS3, PTPRD, CAMK2D, S100A9, PSMG1, ATF1, IFNA1, AVPR1A, IKBKB, JAK1, THAP1, RECK, ALOX5, IL12A, KCNE1, SOCS1, CFB, IL6, DIAPH3, PPARA, BRD8, TAC1, CENPF, CFL2, CUEDC2, HNRNPU, EGR4, KIF11, ELF1, HRK, SOD2, CCND1, SMAD4, SPNS1, FOXE1, CD36, ASPM, IRAK1, UTS2R, RAC2, TK1, FGFR4, ADRA1B, TACC3, PDIA3, CD3D, IFNL1, MAPRE3, CARD18, AR, GJB2, ICMT, SALL4, CCL3L1, IFNL2, GPR161, MYRIP, PSMA2, CCR4, TNFRSF1B, JAK2, NFKB1, DBH, ELP2, PEBP1, DRD5, ANAPC10, MAP3K1, CRYAA, SELE, NTN1, ACTA2, NUSAP1, NLGN1, NOXO1, HDAC7, TIGIT, ROBO2, ZNF175, GDF15, GCH1, LYZ, UGT1A1, RIPK2, TRIM25, CCL16, ERCC6L, ENO1, PTGFR, TLR7, ANXA1, PDCD1, HIF3A, EGF, PRKG2, HEY2, ESRRG, POU1F1, GK, IRF7, PDE3B, SLC5A1, TNF, NLGN3, NCAM1, GPAA1, TCF20, MCOLN3, HES5, CXCL5, AURKA, CISD2, SMAD2, RNF14, COL1A1, CCL5, PPP3R1, FZD7, LGALS3BP, TBL1XR1, HIF1A, CD40, CCL8, PAX5, IL22, PRKG1, IL10RA, TBK1, PYGL, NSD2, TRPV6, HMGB1, HLA-G, CCL13, IL17A, LOX, MAPK7, AXL, CSF3, TNFRSF11A, CCL11, GTSE1, MTCH2, NCOA4, CRY2, MYOCD, CREB3L1, SARS1, KIR2DL4, TRIM22, HMMR, NR5A1, TOP2A, JAK3, MDFI, MRGPRX2, CPAP, IL4, MRGPRX1, ACACB, TG, NETO2, MAP3K7, SERPINA3, EHF, TLR8, PRKCE, IFI16, E2F3, RELT, LGALS9, SH3BGRL3, ZG16B, PNPLA3, MIPOL1, EXTL1, CXCL8, RXRB, CTLA4, IFTAP, CD1D, IRF5, MYOM2, VIP, P2RX5, ROBO1, CCL3, BMP5, BSPRY, CENPE, ZDHHC2, FANCC, GSK3B, KCNQ4, CXCL9, GAS1, RELA, GAK, PYCARD, POLR1H, OXGR1, LEPR, TLR3, IL20RA, IL18, CCR9, KEL, RPS6KA2, ADAM17, CXCL1, MAVS, CDO1, ANGPTL4, NRAS, ACP3, RAD9A, STAT2, IL2, NR0B2, FCGR3A, CCL22, SP2, LTB4R, F7, DLGAP5, CABP1, BCL2A1, KMT2C, TRAF2, TSLP, CHFR, PA2G4, SIM2, IL10, TACR1, ADRA1A, LGR5, STK3, GCHFR, IVL, CDC6, ZFAND5, NFKBIA, RXRA, DUSP16, CDH3, BRMS1, FPR2, IRF3, KISS1R, SERPINB9, CCL4, PACSIN3, PKM, HOXA13, MSI1, SCN2A, PBK, IL12B, CCL21, SPAG5, CYP1A1, PPBP, MAPK3, USP31, PLSCR1, CDCA3, RNF125, HRH2, ADRA1D, CD80, GSN, DCTN1, RBX1, TTK, SH2B1, GHSR, HOPX, EVI5, FZD8, IL2RB, KLF9, BSG, ESPN, CXCR4, SATB1, KPNA2, TAGLN, LEFTY2, AANAT, PLAG1, RBM10, NAMPT, IKBKE, CAV3, PLA2G4A, LMNB1, OLR1, ELF3, NFKBIZ, MYD88, SOCS5, CCR5, NUF2, SELL, ATR, CDKN1A, AHR, MYBL2, MEF2A, SERPINA1, ZBP1, NMI, FOSL1, C6, FFAR4, FOXA2, GJB6, POU2F1, TGM1, KIF2C, TCF4, KDM4A, STAT5A, AIRE, HLA-DPA1, NLRP1, TNFSF15, CDC25C, CAST, BMP7, DAXX, AKAP5, CAMK1, MAP2K2, CRIM1, IL7, TLR1, KDM3A, SEM1, TPO, MAP1B, IGFBP5, FOXO3, SLC12A3, P2RY11, F3, PINK1, BCL2, CHEK2, IL21R, BMP2, MAPK10, GPX4, NOXA1, PARP1, CCL2, FN1, CDR2, CACNA2D2, LPAR4, CCL20, BIK, SKP2, HSPB1, HTR6, CXCL2, BORA, BCL2L1, PTEN, EXO1, NGF, INCENP, TAP1, PRKCH, DTL, NOX4, ARNT, HES6, NCOA3, FGF11, TRAF6, NSD3, IL13, SAA1, IFNG, CASP5, CD28, CCNB1, IL1B, CD2, BRSK1, TNFAIP3, CAMK2G, HMGA2, AMPH, DCAF7, BMF, KCNK3, CDCA8

Column: mmc4.xlsx-FisherP_0_05-Unnamed_8
Genes (398): AURKA, MYC, CEP55, CSF2, GCH1, IL12B, SOD2, CHAT, HK2, RNF125, CD28, CCL8, VIL1, CD48, CASP5, MAP1B, EHF, FOXO1, CCL19, ZFHX3, GTSE1, SPTBN1, SPIB, FOXP3, MAP4K1, COL1A2, FGF23, IKBKE, PGR, PDGFC, E2F1, IFNA1, IDO1, HP, HMOX2, ACACB, DHH, IRF7, CAPN3, CSF2RB, DYRK1A, BACH2, JAK2, OSM, NCOA1, NTF3, NRG3, HSD11B1, RECK, NLGN1, PLSCR1, APOBEC3G, DPYSL3, TBL1XR1, APOE, IL13RA1, TXK, VEGFB, IGF1, CAPN2, EDIL3, SLC2A4, IFNGR1, ADGRV1, PORCN, CD3E, TNIK, MDFI, FGF20, SAA1, RIMS1, CLDN1, VEGFA, EXO1, TLR8, PYGL, CABP1, CXCL3, PYCARD, SPAG5, CORT, IL1B, TNFSF10, WEE1, KPNA2, HIF3A, ISL1, IL32, FN1, E2F4, FGF5, MEOX2, IL12A, MYD88, MIF, GCHFR, KRT18, FCGR3A, FGFR3, CCR1, CKS2, FPR3, NDC80, EFNA1, THAP1, TBX21, IL21R, HCLS1, CDK1, HIC1, LDHA, HNF4A, NGF, ANGPTL4, TK1, HHIP, FGF7, PTTG1, MYBL2, IFNL1, MAPT, HGF, FGF19, IL1A, TRIM25, BCL2, IFNG, TBX3, TYK2, BORA, GAS1, RRM2, BHLHE40, ANGPT1, IL2RA, EFNB2, NTN1, CCR4, OMG, NXPH3, MAPK3, NUSAP1, CXCL6, SREBF2, FSCN1, LCK, IL21, PCSK6, CCNB1, SELE, HMOX1, EGF, FLT3LG, CFH, TUBA1A, CCL22, RIPK3, FGF18, FGF16, SORL1, PLEK, LGR5, SYK, TNFSF9, CCL4, TSHB, PKM, E2F3, CYP17A1, CAPN1, FGF2, TG, PTPRE, SEMA3A, CXCL10, SIK2, TOP2A, BAK1, THRA, EREG, IFNL2, HAND2, KLK6, CSF1, RCC1, FGF4, EFNA2, LIPC, NR4A3, LYN, ARSA, CDK5RAP2, CXCL5, IGF1R, MYOM2, TSLP, VHL, CAMP, IRAK1, FGF8, CCR5, IFI16, CXCL8, AGAP2, HPN, TLR9, FGF1, PDGFD, HPGDS, EFNA4, THRSP, CXCR4, CDC25B, IL23A, TLR2, NFIC, PRKCQ, NMI, MMP3, INCENP, LEF1, CTLA4, TET1, JAK3, PLAU, CCL5, RXRG, F3, CDC25A, IKBKB, NFATC2, SOST, CXCL13, GH1, IRF5, MUC1, NCOA3, STAT1, SDC2, PGF, IRF8, ADAM12, ZNF175, VCAN, LMX1B, FGF9, DMTF1, TRPV4, UBE2L3, CXCL9, CENPE, GJB6, AIRE, ENO1, FGF6, BDNF, CD80, MAPK4, CD244, TNFRSF12A, GZMB, ELF3, KRT8, DNM1, NTF4, FGF22, MAP2K1, CYBB, GAS2, SELP, ADAM17, PDGFB, CCL2, CREB3L1, AKAP5, FGF10, BTC, CTSB, TGM2, SFRP4, IGF2, NPY1R, GJB2, CD8A, CCL21, SFN, PPARGC1A, PSMC3, FOSL1, SH2D1A, NXPH1, CASP4, PDGFA, CARD11, PMP22, NR3C2, NEK2, SELL, IRF9, BUB1, IL17A, EFNA5, ITGAL, CDH2, SPP1, RING1, WNT3A, CDC25C, IRF1, TAP1, ZDHHC2, KIF2C, PYY, NLGN3, CASP10, MYCN, CD3G, TMPRSS2, CTNNB1, FZD8, GATA6, EFNA3, NCAM1, PLK1, F7, ESRRG, IL2RB, CCL3L1, ANXA1, GLI2, SELPLG, PVR, SCD, UHRF1, AMPH, VEGFD, CCL16, TNF, HIF1A, ANGPT2, ABCC1, POLB, PAX6, PPP3CC, KIF4A, LYZ, KITLG, ASH2L, STAT3, NOS1, GRM1, EDA, SLPI, EPHA2, DCN, PTP4A3, TPPP, MAP2K2, TTK, MRAP2, FGF3, CHUK, FGF21, IL12RB1, CCL3, GAS6, SEMA3B, BCL2A1, CDKN1A, IL10, ANGPT4, IL13, NR0B2, TFDP1, KNL1, LDLR, SMARCD3, CCL20, FOXM1, IL4, DHX58, FGF17, FBLN5, KLK1, PAPPA2, ICAM1, LPL, RSPO3, CD274, PRDM1, BIRC7, INS, NLGN2, SPDEF, CDH3, NPY, CCL13, RARB

Column: mmc5.xlsx-FisherP_0_05-Unnamed_8
Genes (585): CCL3L1, IL2, MMP12, MAPK9, CCR5, SELPLG, GPAA1, GATA6, DDB2, CDC25B, ICMT, GCHFR, PPARGC1B, TNF, SLC9A1, IRF8, STAT6, IFI16, ABCC1, CNTFR, SIKE1, ARID5B, SP2, SEMA3A, AR, IKBKG, MYBL2, NTN1, ERBB3, APOE, E2F3, CCR7, NLGN2, MAPK1, IL7, IFNA1, PPP2CA, ASXL2, ENO1, DDB1, CALM2, RELT, SARS1, BORA, NCOA2, GRM1, MAP3K8, ATP6AP1, F3, CCNB1, HNRNPU, IL13, MYCBP2, IFNL1, STING1, TTK, TNFSF10, RSPO1, PEBP1, HMGB1, RIPK3, IRF7, PVR, NMI, APOC2, CXCL3, FGFR3, OS9, CD40LG, PRKCH, DAXX, EGLN2, CCR4, S100A9, BSG, SOD2, RWDD3, SOCS1, ANXA1, NR4A3, NPY, THRA, PKNOX1, SDC2, SOX9, RPS19BP1, EXO1, CYP17A1, MAP3K1, TBK1, CCR9, NLGN3, MEIS2, CCND1, KNL1, APOA5, ZFAND5, RSL1D1, F7, ICAM1, TNFAIP3, NOTCH1, GSK3B, WEE2, PPP1R12A, INCENP, CSNK1A1L, C3AR1, IL10, PSMA2, BCL2, ETV4, CXCL8, STAT5A, HRH2, PLSCR1, FPR3, NAA10, CTLA4, AGAP2, STAT3, USP28, MAPK3, SIX1, CAST, HGF, IKBKB, SALL4, TIMP3, CDR2, GFI1, CCL22, CAPN1, PIAS3, RAC2, VIL1, CCR1, TRPM7, MAP3K3, THRSP, ROBO1, ACACB, BMP7, IGF1, IL2RB, TNFRSF11A, VIPR2, HDAC4, CFB, PARP1, NFKB1, CXCR3, CARD11, IFNGR1, CXCL11, TRADD, ESRRB, IFNL2, EDA, CDK20, CXCL13, TGM2, IL15, TUBA1A, PYCARD, BRMS1, HMOX2, PELI2, IL12RB2, EHF, FEV, VAV1, CPAP, FOXE1, SEPTIN7, MIF, NMNAT1, CX3CL1, IL21R, SCD, SELE, CCL20, AURKA, CXCL6, TBX21, PMP22, CDK9, SOCS6, WDR83, LEP, SOX17, IFIH1, MAP4K4, CASP5, RIGI, THAP1, TRIM25, CEP55, SELL, RET, ZBTB4, CHFR, AKAP5, HSPB1, ANGPTL4, IRF9, TNIK, BACH2, LMO4, MAVS, CREB3L1, OSM, TNFRSF10B, CD274, CCL3, CD74, CDK1, PAPPA2, SH3BGRL3, IRAK1BP1, IL6ST, IL12B, IFNE, HIF3A, IKZF2, CALB1, NCBP1, ZG16B, IRF5, BMP3, BIK, TNFRSF1A, TRPC6, TLR9, NGF, PTTG1, RNF216, IL19, HPN, FER, CCL13, PKM, IL1B, PTK2, SLIT2, CDKN1A, PTP4A3, FGFR4, HCLS1, PNPLA3, PELI3, PTPN6, FOSL1, GZMA, LYN, CHD8, NOD2, CCL21, CSF1R, CENPE, TRPV6, NUSAP1, PLA2G4A, SIRT6, SIAH2, VDR, JAK1, LCK, IL12RB1, PLAT, RXRG, RIPK2, PYY, ADAM17, KMT2C, DUSP1, HK2, VCAN, LOX, FOXD3, CDK2, SELP, RBM10, LAMTOR3, PSMB8, EGLN1, KIT, JAK3, XIAP, DAPK3, TACR1, SPHK1, SOX3, TLR4, CSNK1E, DUSP16, VRK1, EGFR, GJB2, MET, TLE1, TNFRSF12A, BSPRY, PBK, IL4R, IL12A, GADD45G, TAP1, ZBP1, NPY1R, GNGT2, CDC73, FGFBP1, CSF2, PLEK, NLRP1, PRKG2, MEOX2, NAMPT, ROBO2, ELF3, CUEDC2, AATF, TERF2, CCL8, GCM2, TOP2A, PTEN, MAP2K2, TLR6, BUB1, SORL1, MAF, RALBP1, POLB, GAS1, PF4, CXCL10, MEF2D, GJB6, NKX3-2, KIF2C, SH2B1, CD48, FBLN5, SPAG5, KPNA2, IL21, AMPH, PTCRA, HGFAC, SIRT2, DMTF1, CCL19, POLR1H, DCTN1, PTPRT, CBFA2T3, CD80, MMP3, IL23R, NR2C2AP, HSPA4, SPIB, LGR5, UFD1, CASP8, STAG2, IL4, PTPN22, NR1D1, BCL2L1, NXPH1, PDPK1, HMGA2, FOXP3, TLR8, IL6, MAP2K1, ESRRG, PAK1, SPTBN1, KIF7, EVI5, ADAM12, ROBO3, ARSA, PTPN11, IL23A, DHX58, CCL4, CDH3, NOXA1, TSLP, GATA3, MAP3K21, HLA-DPA1, SERPINB9, HIC1, POU2F1, ALOX5, CASP12, WEE1, CD8A, PTAFR, CCNE1, MAX, NDC80, EGR4, NRAS, ULK3, MYD88, ETV6, NFATC2, MCOLN3, POU4F3, HRK, SMARCB1, CXCL9, PRKCE, GTSE1, TNFSF9, PIAS4, CXCL5, SLIT3, DLK1, TCEAL1, E2F4, CUL1, CHEK2, SEPHS1, TLR7, WNT7A, NLGN1, SERPINA3, CTSL, IL17A, ANO9, CD79B, ZMYND8, AIRE, FCGR3A, PDGFC, IL18BP, TK1, HSPG2, HMBOX1, NFKBIA, TICAM1, TRAF2, CACNA2D2, FAM20C, IRF1, OLR1, KIF4A, PYGL, MC1R, STAT2, LYZ, NIN, IL6R, CDC25C, PRKAA1, SGK3, MOS, BCAP31, TIGIT, GPC3, EYA1, CISD2, IRAK1, JAK2, NSD3, BCL9, BCL2A1, MAP3K7, ATM, HLA-DQA2, HBA1, PDE3B, PRKX, FOXA2, CTNNBIP1, HIF1A, IGFBP7, SPOP, GCH1, SAA1, CYBB, FCER1G, TOLLIP, IL15RA, MAPK8, AGTR1, NLK, ITGA2B, E2F6, IKBKE, SMAD4, ZFP36, RBBP4, IL1A, ABL1, CCL16, IFNG, ZNF175, NXPH3, RFX1, TCF20, TLR1, SIM2, TGFA, OGT, TXK, LDHA, SOCS7, TRAF6, RXRB, CD14, DDX21, CTSB, CREB5, PIGU, GPX4, PPP1CA, RRM2, TLR10, PLK1, IGFBP4, CD28, NFIC, CXCR4, DPYSL3, DCAF7, SERPINA1, IL7R, TLR2, ADGRV1, SATB1, CCAR2, E2F2, ITPR3, HDAC7, SIRT1, CCL5, CLDN1, ERC1, CDC20, IL1RN, RBX1, RELA, CNBP, FANCC, NCAM1, HAND2, CCAR1, SRC, UHRF1, HES6, APOBEC3G, NOX4, IRF3, ZBTB14, LIF, ZDHHC2, SLC2A4, PKMYT1, OMG, TYK2, ISL1, AKR1B1, CCR2, CCL2, USP31, OSMR, PELI1, GTF2H1, PACSIN3, TG, CKS2, IL13RA1, IL18, FSCN1, PPP2CB, MYOM2

Column: mmc6.xlsx-FisherP_0_05-Supplemental_table_6_All_URs_in_BCC_GSE58375_D1_p_0_05
Genes (431): CDCA8, SCN2A, MAPK7, FOXO1, NRG2, COL5A1, RING1, PRKCA, QRFP, RXRB, ANLN, CDC6, KNL1, APOD, CYP2C9, PPP1R12B, NRG3, SFTPB, DLX2, PTHLH, TUBA3E, RRAGD, TMEM47, FANCD2, TMOD1, RRM2, ELOVL5, MAPK14, CITED2, CTF1, SLC11A1, FZD2, PSEN2, SLC12A2, CTSF, KDM1A, SGO1, CHMP4C, SLC2A4, FPR2, TFG, NETO2, MYH11, EXO1, ASPA, ACADSB, FOXM1, AKR1C3, ITGB1BP1, SBDS, CYB5A, IL17A, CTNNBIP1, CHAT, FZD4, RRAS, AQP1, CAMK4, HNMT, TRPM7, WNT6, F13A1, MCM6, MMP3, LSP1, HRH4, EHMT2, FEZ1, TBX1, SRCAP, KLF15, CYP21A2, CTSB, NCOA2, C3AR1, PLEKHG5, MTOR, SPHK1, FOXC2, PTK7, ACTN1, PTGS1, PHYHIPL, PRLR, CDCA7, SSTR3, ZCCHC24, IRAK4, ABL2, NDC80, IAPP, NCOR2, LILRB1, SORBS1, UBE2C, NEK2, NDRG2, ORC1, FAM110A, BUB1, INCENP, TNFRSF18, FANCI, NCF1, S100A2, C2CD2, CLU, GPRC5C, MCM7, NINL, SERPINA1, EEF2K, NFATC2, GAD1, NKX6-1, CCR1, PTCH2, INHBC, CSF3R, CSNK1E, PDGFA, GOPC, NPY1R, CNKSR2, ADAMTS5, PLK1, MSI1, BTC, SYT1, GALM, BLM, CYP2J2, PIM1, ID1, CALCB, CLEC3B, RSPO4, TLE2, PPP2R2B, PITPNM1, DTL, SOD1, ADRA2A, GBX2, UBE2T, CNTN1, CSF3, LGR5, FLNC, SNTA1, P2RY14, TOP2A, TNFRSF10C, IHH, ZNF652, GTSE1, SPP1, MPO, PPP2R5A, CENPF, FST, THAP1, CYP3A5, LTB4R2, CYP4B1, EDAR, NEFH, EFEMP2, DCLK1, CD1C, TLE5, PTGER3, FBXW7, IL26, SPDEF, NR2E3, MSX1, MPZ, ISL2, LIFR, HOPX, NRP2, MRAS, SNCG, DHH, HMGCS1, ATF1, DNER, JUN, THRB, NPHS1, VCAN, SIGLEC10, GJB6, FERMT1, DPT, ACTC1, GPD1, SRF, CHAF1B, IL20RA, S1PR5, CCL3L1, FBLN1, BUB1B, ELN, ALDH2, AOX1, TSHB, CAT, C7, PCSK1, KCNJ12, TACC3, ATP1A2, DLGAP5, SCN9A, IL9, POU2F2, RXRA, OXR1, LGALS3, ABCC9, ADH1B, PRDM16, THRSP, PSMC3IP, PRKAA2, IDO1, DES, LIPH, FCER1A, MSR1, MYH9, PCK1, PDK4, RDX, MYOCD, PTCH1, TERT, HHIP, RAD51AP1, MEOX2, OMD, AMPH, MELK, CPEB1, SPI1, GLI2, CDH3, KLF8, PGRMC2, ADD3, ACKR1, TXNIP, ACACB, PPARG, CYBRD1, CCL3, AGTR1, NKD1, PROS1, TUBB3, FAM107A, GAMT, KRT16, NRG4, CNTF, NR3C1, GATA3, MCM10, COL10A1, GCM1, SNAP25, IRX1, CDC25C, NCALD, SLC4A3, SUCLG2, ENPP2, PROK1, GJB2, NLRC4, BRIP1, PIR, STX3, COL9A2, ZC3H12A, SYN3, CFTR, HSPB6, PIGR, TGFBR3, FANCL, RECK, IGF2BP1, PURA, KCNK9, MEF2A, PLAGL1, PLAG1, SCN1A, BRD8, CCL7, CMA1, BEST1, NFIC, SOX10, SOCS6, PLXNA4, ABCC1, FLCN, ASXL2, HBEGF, MDK, EMX2, KIF7, TNS1, XCR1, EBF1, ANGPTL1, TNS3, HMGCS2, HTR1F, STAT3, IL34, SLC8A1, DYRK3, UCP3, FCGR1A, CRP, AKAP7, CCL28, LPAR1, FTH1, CEBPA, CSF2RA, C1orf21, CHGA, ACAT1, NMU, DCC, ETV5, MMP10, RSPO2, CR1, CHEK1, PTGES, CST6, ITGAX, LRP8, SORL1, PRC1, PTPN21, CYSLTR1, MICA, NPBWR1, CD80, LNX1, UBE2I, CDO1, RGN, ZMYND8, ITGA4, ANXA1, FCGRT, KCNA1, CLCF1, FCGR2A, LPIN1, NCOA4, PPBP, BCL2A1, CNTFR, HMOX1, CRLF1, CRYAB, MAOB, DMPK, UHRF1, SEC16B, ETV4, GPHA2, CSF2, RGMA, CEP55, NDFIP2, SOSTDC1, LIF, SOX4, CACNA1B, PLA2G4A, CFD, MGST1, LOXL2, FKBP5, PLEK, PLIN2, PI4K2A, FOSL1, LTBP1, LMX1B, KIF4A, TNNT2, CLSPN, PRKCB, NCOA3, MMP12, DHCR24, CLEC2B, ZNF175, IGFBP2, FKBP4, ETFA, MAP1B, LHX2, NR3C2, FBXO4, IL16, PMP22, PLAU, SHC2, OSM, CD24, PTGIS, EIF4EBP1, NRL, FCGR3A, MGLL, SIK1, GSN
